Source: Rummagene, which extracts columns of genes from supplementary tables. Genes are given as human symbols even where the study used another organism, and not in the table's order.

Genes (5): CDA, DNMT3B, DNMT3A, DNMT1, CTCF
Column: 13148_2019_704_MOESM2_ESM.xlsx-Sheet1-Supplementary_Table_2_List_of_Taqman_gene_expression_assays_used_in_this_study
Caption: Biosystems, Grand Island, NY, USA. The quantitative expression of a panel of genes (CDA, CDKN**2**)  Table S2. List of TaqMan gene expression assays* used in this study. (XLSX 8 kb)

Paper: PMC6647096
